Paper: PMC3708110
Gene lists read by software from the paper's tables and supplementary files (Rummagene). Names were converted to human gene symbols, whatever the organism studied; row order is not kept.

Column: jcb0113-2098-SD9.xlsx-bta_miR21_targetscan-Human_ortholog_of_target_gene
Caption: confirmed that these cultures comprise a homogeneous population of cells with endothelial characteristics (Supplementary **Fig. 1**)
Genes (297): SOX7, MICALL1, RMND5A, PTPN9, ARHGAP24, PCBP2, GLYR1, PDZD2, SMAD7, FBXO11, AGO4, RNF20, S100A10, TRIM33, SCML2, UPF1, BCL7A, EIF4EBP2, CHD7, CCL20, FAM13A, MBNL3, PURB, TOPORS, RGS7BP, FAM107B, ST3GAL6, FASLG, PLEKHA1, OLR1, CDC25A, JAG1, TLK2, SNTB2, PTCH1, JPH1, BCAT1, RBPJ, KDM7A, EPHA4, FOXP2, NYAP2, MINDY2, SPRY2, OTULIN, ZNF217, MTMR12, SOX5, RAB6A, SLC10A7, TGFBI, XKR6, TIAM1, ZFP36L2, TBX2, FGD4, SESTD1, CCL22, TNS1, BAHD1, KCNK10, KCNA1, ELF2, CRLS1, SRSF3, CUX1, NPAS3, NFAT5, SOX2, PPP3CA, TGFBR2, PDCD4, SCRN1, ALX1, ABCD2, NBEA, DUSP8, PI15, NPR3, SLC7A6, HYCC2, MEF2C, CXCL10, MPRIP, SOCS6, SEZ6L, DNAJA2, RBMS3, GGA3, BCL11B, CREBRF, GATAD2B, ENAH, NFIA, GPR155, FNIP1, HNRNPU, WWP1, ALX4, DLX2, TIMP3, PRRG4, TNFRSF11B, LRATD1, BTK, LMBR1, ZFTA, GLIS2, KLHL15, TMEM260, ITGB8, UNKL, GATA2, ADNP, UBR3, SLC9C1, PELI1, BTG2, TNKS, SPRY4, TMPRSS15, MSL1, SNX29, RSPO2, MYCL, UBE2D3, FGF1, ST6GAL1, TET1, SETD1B, AP3M1, UQCRB, SGMS2, MCTP2, PITX2, TGIF2, ZCCHC3, PJA2, OSR1, SCML1, NELL2, CADM1, SPRY1, RAVER2, CREBL2, SOX6, ATPAF1, IL12A, PLAG1, ERG, RALGPS2, TTR, GAB1, BOLL, ZSWIM6, THBD, AP1AR, SAMD8, SLC30A10, BRWD3, CCL1, BCL11A, PPP1R3B, ARHGAP26, STAG2, AGBL4, ROBO2, SLC8A3, MAP2K3, MSH2, GNPDA1, UBN2, SESN1, MEGF9, TNPO1, UNC80, KIAA1549, GLCCI1, STAT3, TNRC6B, DNAJC16, MEIS1, BRD2, ACVR1C, LRRC57, PGRMC2, ARHGAP31, C21orf91, GRK3, SATB1, CNTFR, IFFO2, ZNF367, SEC63, ADGRG2, BMPR2, MIA3, STRN, DCAF7, NFIB, YOD1, CHIC1, BRWD1, ZYG11B, TRIB2, SLC39A6, STK38L, DNAAF9, PAIP2B, FAM3C, PRKCE, SKI, CSRNP3, FBXO28, YAP1, DAG1, PAN3, KLF3, LEMD3, ZDHHC2, HMGN2, TAGAP, ASPN, CCR7, PAG1, MRPL49, AP4E1, RAB11A, TRPM7, RPS6KA3, SLC35F6, ESM1, GID4, GABRB2, TERF2, PBRM1, FBXL20, MAPK10, EHD1, PIK3R1, PHF14, GTPBP1, FGFR1OP2, C17orf75, VCL, POM121, DLGAP1, RHOB, MAP3K1, DCUN1D3, ZBTB47, DLX6, NTF3, IL6R, XKR8, FHDC1, RECK, PER2, MBNL1, FMN1, CREB5, MSX1, CNKSR2, TSC1, DCAF10, FGF18, SPART, MRPL9, KPNA1, WNK3, PFKM, IL6ST, FLT1, CDH6, MATN2, POM121C, CPEB3, PCBP1, ASF1A, CASKIN1, KLHL42, CBX4, RASGRP1, RASA1, PCSK6, NDFIP2, NDUFAF5, ACVR2A, LCORL, CD44, KLF5, GRAMD2B, TRAPPC8, THRB, ARHGAP32, PTPN14, RFFL

Column: jcb0113-2098-SD6.xlsx-Predicted_Target_genes_2284_5-Human_ortholog_of_predicted_target_gene
Caption: confirmed that these cultures comprise a homogeneous population of cells with endothelial characteristics (Supplementary **Fig. 1**)
Genes (1058): EP300, JUND, ZBTB8A, PCBP2, AGAP1, KLHL2, PHF21B, ZFAND5, PTPRD, KMT5C, CXCL11, AFF4, GPC4, SAMD4B, EEF2K, HCN4, HNRNPA1, TMEM26, RAVER1, PLXNA2, ZNF217, GRIA4, RAB23, ADAR, ARID1A, SLC17A7, CREBBP, CHMP1B, ABCB10, CLEC4F, SDCBP, PPP3R1, SFRP2, EMC4, RUNX1T1, MCFD2, PUM1, POU4F1, WDR43, SMC6, ATG5, SRCIN1, BTG1, DIS3L2, ZCCHC14, ABHD2, KPNA1, SURF4, POLA1, SORBS1, DAZAP1, RIMKLA, MYO1D, DCAF5, FOXD3, GPR180, THRAP3, WIPF2, IRS2, EXT1, ALG2, DLG2, CSNK1E, LUC7L3, ZFHX3, ZBTB21, CTTN, PTCHD1, UGDH, SMG6, SRF, UBE2R2, VASN, CCNA2, BCL2L11, PARD6G, SOCS5, PUS7, PSMD7, GGNBP2, SUFU, PDLIM1, PTGIS, SLC12A6, JARID2, NPNT, HOXB9, SYT4, YAF2, PPP2R1B, TBC1D22B, DIAPH2, VASP, WIPI2, SMPD3, PAPSS1, RTN1, TACSTD2, CPD, RPA1, WASHC4, CHN2, PURA, CADM2, BSN, RAB39B, RARA, AGO2, ATP6AP1, NEGR1, PPT2, CPNE4, HMGB3, AAK1, HAS3, SNRPD3, CYFIP2, DNAJC10, TBX15, TOP2B, SSBP3, EIF5A2, MMP16, ANKS1A, TSEN15, HNF4G, PPP2R5E, SEMA3A, TEF, RPS6KA3, INPP5A, ADPGK, MEIS2, CWC27, YWHAZ, ABL2, CPEB2, SGK3, CBFA2T2, DOCK1, KIF24, SDR42E1, CBLL1, ZNF385A, GRAMD2B, GRM6, RPE65, DGAT2, ZZEF1, HMGN2, TSC22D2, PTPRG, SLC7A2, SNX18, MED13, EMP2, ICE1, ADAT2, NSMAF, CELF2, VMP1, PPARD, TEAD3, SLC35F1, CLDN11, PUM2, PDSS2, ZEB2, TFAP4, FGF7, EEF1AKMT2, TTYH3, ANKZF1, TBX2, AXIN2, PMEPA1, PDS5A, NAA25, OGT, DNAJC11, TMX3, SLC38A1, PRDM16, DNM3, CIT, FRMD4A, UTP11, ZNF318, ABHD3, ADCY6, SH2D4B, LARP6, MYO5A, SGTB, ZCCHC24, PALM2AKAP2, BAZ2B, TGM2, SEC24A, TCIM, TANC2, ABCE1, RGMB, RNF141, TSLIG2, PML, MYT1L, SART3, CNOT2, YIPF5, EVI5, RIMS2, GLIS1, ACADSB, ARAP2, MKNK1, PPP1R9A, ANP32E, KLHL8, PTEN, FCHO2, SZRD1, PHKB, MPZL2, DESI2, HNRNPU, TULP3, SH3GL2, ANKRD28, TMF1, NRK, PLXNA4, PISD, TIMP3, KLF15, PRPF19, FOXN3, ADM, HPN, MSI1, CLEC6A, FURIN, E2F3, POU2F1, HSPA5, FAM117B, WNK1, FAM219A, ADPRS, CHSY3, SAR1A, TERF2, SLMAP, CDC42BPB, KBTBD6, VANGL1, YTHDC2, PRKCE, SCML4, BLTP3A, FOXO4, HNRNPD, AFF2, CNTN2, ZFHX4, HIPK1, PPM1E, IKZF2, NUFIP2, NFIB, KRAS, TMEM158, ABCA1, FUT9, ELAVL1, BORCS6, STXBP5L, GGA2, TLCD3A, ZMYND11, TNRC6B, ASIC4, ERF, TBC1D14, ZC3H12C, MBD6, HYCC2, TMEM200B, TM2D2, CDC14A, KLHL24, SLC6A6, ANKS1B, KIFC3, UHRF1, TRAF7, PHETA1, LSMEM2, NRCAM, ATF7, LMNA, VGLL4, KRCC1, RWDD4, SPAST, MBTD1, KCNJ2, VPS26A, ARNT, PSMD1, CTSC, ZSWIM5, JMJD1C, LONRF2, ZFP3, RYBP, TMEM127, MNX1, CTDSPL2, PPP1CB, CSNK2A1, NEUROD2, DHCR24, ARNT2, LNPK, DNMT3B, TRPS1, ATP13A3, GGA3, LCLAT1, SHOX2, SUSD6, SIX4, SPTLC2, CEP170, UBE2D3, IP6K1, ATXN7L1, MTMR3, IGF2BP2, CNOT6L, TAB2, ZBTB18, CLEC3B, IPO8, STK35, GTF3C6, LHX6, RBBP4, SLC12A2, EPSTI1, BRWD1, LRRK1, DACH1, AMPD3, SOCS1, FKBP5, TMX1, LAMP2, CADM3, RBL2, CABLES2, PDHA2, ANKRD12, FAT3, ZDHHC18, ANTXR1, CBL, HOXB8, CDKL2, FOXJ2, SLC2A14, PRKAA1, MIMS2, CD63, USP16, RBM47, ST8SIA2, MSN, CCDC93, DENND4C, AGPAT5, DSTYK, BCL2, LBH, NPAS4, FBXO45, DIP2B, MTMR1, DLD, PHF19, SLC6A2, KMT2C, NSMCE1, TAX1BP3, CD28, CMTM4, YWHAE, STX16, ANGEL2, SLC4A4, MEX3B, SGIP1, SCAF11, KIT, SENP5, ADGRL1, NDRG4, RNMT, PJA1, KAT2B, SUPT16H, E2F7, ANKRD13A, EPHA4, CEP112, NEXMIF, HNRNPA3, ZDHHC22, PCLO, SMURF1, FBXO41, ALG9, SRRM2, DNAL4, KLHL32, DNAJB5, NIPSNAP2, SRD5A2, FYB2, AZI2, GAB1, CELF1, GLS2, DPY19L1, CDK12, EPB41L4B, E2F1, RNF34, LMAN2, PRKCA, BCLAF3, PGM2L1, UST, CENPN, PLPPR4, ANKH, ZNF618, GNPTAB, PPARA, ORMDL3, KCTD9, MITF, ETV6, RAB2B, PRKAA2, SORCS3, MS4A14, SERPINE1, KCTD20, NR3C1, UBE2G1, OLFM1, AGPS, TRAPPC8, FIGNL2, TMEM260, AHCYL2, SATB2, RCHY1, UBE2W, ZNF518A, RBMS1, CAMK2G, AMOT, HM13, CCDC88A, OPA1, TM4SF20, SELENON, NEBL, ESYT2, MYORG, DYNLT5, CALR, ABI3BP, SETD5, PRPF38A, GTF2H1, ZNF385C, EMSY, NT5C, LRP4, CREB3L2, NECAB1, STYX, RFX5, CCDC198, SMOC1, TIFA, RAB1A, GNB2, LRRC2, NFAT5, ST8SIA4, N4BP1, NYAP1, CELF4, RAP2C, GALNT17, ZMYM2, FAM120A, UBE2E3, ATPAF2, SH2B3, KCNJ12, MAGI1, H2AJ, TLK2, HIF1AN, BCL11B, TJP1, GAN, NR2F2, LRATD2, SLC2A13, GPATCH8, ONECUT2, GABRA4, UBE2O, HUNK, OTP, PDE8A, DDHD1, FBXO21, NCK2, KSR1, CDC40, HTR1F, KLF13, TRPM6, MECP2, MACF1, FLRT3, PTGR3, SDC1, RUFY3, ATG4A, DLG1, PPEF2, MCMBP, RANBP17, NSUN4, GRAMD1C, SRSF2, B3GAT1, GUCA1B, SMAD2, NR0B2, ANKRD17, MKLN1, SPRY4, FZD8, ATP5MC3, GPRASP3, RALGPS1, SPIDR, GABPA, C1orf21, ARSB, SOX4, FRAT1, AP1S2, RIC8B, PTCH1, ZBTB7B, WNT5A, ACSL1, IDE, WNT3A, GRPEL2, GDPD1, PABIR1, QTMAN, GRM4, SELENOI, CD302, PDE4D, TPGS2, PPP3R2, H3-3B, RNF185, CAST, DCP1A, USP15, PNPLA8, ADAM17, YBX1, KPNA3, AGMAT, GRIN3A, ROCK1, PPP1R8, CASP3, TLE1, SERBP1, CHIC1, BRSK2, IKZF1, CREB5, NUDT21, BTF3L4, WNT4, EPAS1, RHOBTB1, GCSAM, CRIM1, EYA4, BAZ1B, RAP1B, CELF3, KDM5B, SPART, BTG3, PTBP3, AKT2, TBC1D10A, DCP2, SNIP1, TEX14, PAQR3, MIDEAS, SRSF1, MAP3K3, MED14, LLGL2, ZIC3, GTF2E1, KDM4A, RABGAP1, EXTL3, COL1A2, KMT2A, WDR55, ATXN7L2, WWC2, SLC2A4RG, HNRNPC, GJC1, GRIK3, LRRC58, MARK3, ZBTB34, GREM1, MEX3A, TMED2, MTUS2, PGAP1, NAP1L1, ARHGEF12, RICTOR, MTOR, AJUBA, SPOCK2, HIPK2, RNF138, UBE2B, CDH3, GOLGA3, SMAD5, POU3F1, GOLM2, SSBP2, AGFG1, RUNDC1, MKRN1, PURB, EPN2, VWA3A, PDIA3, MSH6, PCGF2, EIF2S2, ANKRD10, MRTFA, KCNE5, CNIH3, AEBP2, ATP6V0B, UBR7, MID1, XPO4, MSRB3, MAP3K20, ACBD3, MLANA, HSBP1, LTN1, RCN2, SCARF2, NECTIN1, TLE5, DLC1, ONECUT1, COX11, SLC2A1, ENAH, ARHGAP26, ARID2, GIPC2, ATXN1, SEMA6C, PHLPP2, TNPO2, ZBTB44, VAPA, TOX, NR2C2, KDR, ARF1, TMEM248, HMGA2, SOBP, ICA1L, SNX27, ZFP36L1, PGBD5, USP47, GRIK2, CILK1, TEAD1, PCBP1, DUSP8, SOX21, PAG1, OSGIN2, BCL6, EFNB2, NUAK1, NIPBL, PPARGC1A, EIF4G3, EGR3, USP14, TXN2, ZDHHC21, STOML2, RASSF5, CPLX2, ARMH3, PRR15L, RNF44, DDX6, USP46, PPP4R2, TMEM33, TSC1, KLHL14, HS2ST1, TMED10, CCND2, MET, SIPA1L3, USP24, ARMC1, ZBTB39, TMEM41B, SUDS3, BNC2, IGF2BP1, GEN1, SLC5A8, VDAC3, SLC2A3, SLC1A3, PDE7B, SHOC2, PIP5K1A, PHF21A, HMGXB4, CAMTA1, MAPK1, ATRX, FZD5, LSM12, CRX, ACTL8, SACK1D, APLNR, NRIP1, HOMEZ, ADGRA2, CSMD2, GRIA2, MPC1, YME1L1, ZFPM2, SHANK2, TMEM109, ZFR, CLTC, FBXO33, BEND2, UBFD1, PLEKHA1, LPIN2, GIGYF2, ALDH1A3, MLX, CDK5R1, SMTN, PASK, INPP5B, MACIR, BACH2, TOR1A, CNNM1, MOB3B, KCNIP4, DDX42, ZBTB43, GPR3, ZNF512, ZNF777, GABPB2, DBT, FBXO48, ACTR2, MOB4, CECR2, TRIM28, ASB9, PLEKHA4, CHD1, POLR3F, AP4E1, MLLT6, ARL4A, FAM76A, CNRIP1, ATP2B2, ABHD13, ASCL1, MARCKS, GFM1, FAM8A1, MALT1, RMND5A, MAP10, RCOR3, WBP1L, SLC25A3, ATP7A, CRISPLD1, SMARCA2, UQCC1, TBL1X, ZNF770, HTR5A, BCL2L2, WDCP, PIM2, CCP110, VPS54, TSHZ3, UQCRB, RC3H1, SMAD7, SF1, CHST1, CNNM4, ATP2B1, C1QTNF6, RNF10, ZNF516, CNTN5, GPR85, TBX3, LIN54, GRSF1, CETN2, IRX2, ZIC5, STAU1, EFHD2, CDK17, HMGCS1, RNF38, OS9, MAP4K4, TMEM209, CHD3, WWC3, MYO5C, JAG1, TARDBP, CDC27, ENPP1, ERLIN1, DMRTA2, SMAP1, SPOCK1, PHOX2B, NSG2, MYCBP, ESR1, PAPPA, TIPARP, CREBZF, FAM124B, ABCC4, NLGN1, TNPO1, RNF180, PLAG1, ESRRA, SH3PXD2A, AKAP11, COBLL1, CREBRF, PPFIBP1, HAPSTR1, SETD1A, ZFAND3, CYLD, SAMTOR, KMT5A, RNF169, CDC42BPA, MAP2, RASAL2, GATAD2B, UBE2L3, NEDD8, HNRNPH3, ACVR2B, BTRC, ERMAP, CADM4, STK38L, RBM12, CDON, CCNT2, ZC3HAV1, RIMBP2, ZNF529, GABRB3, RSBN1L, METAP1D, CDH2, ERMP1, CRTAP, CRTC1, GRK2, SYT6, BAHCC1, SRGAP2, DBN1, OTX2, PIM1, ABTB2, CYCS, SSR1, EIF5, SNTB2, CASKIN1, NAA15, RNF2, PDGFRB, XRN1, TNFSF8, PABPC4, ROBO1, PDE3B, PCNX1, ARL3, UBE3A, TENT4B, NFIX, FAM177A1, OSGEP, BACH1, CDK14, SMARCC1, EGR1, ALAD, NT5E, MINDY2, PTPN2, BHLHE41, HOXC8, FAM81A, IFT88, NAA35, TRIO, PIP4K2C, NPLOC4, RER1, MARCKSL1, SLC31A1, TMBIM6, ARHGAP33, FAM222B, MFAP3L, CTSS, CCDC191, LDLRAD4, HEMK1, DYNLT2B, DPYSL2, SLITRK2, PCGF3, ELAVL3, JUP, NR3C2, PRKD3, FKBP1A, PSD3, HMGB1, TNFRSF21, MDGA2, KCTD12, LIN28A, KIFC1, BET1, RBMS3, SLC30A4, BMPR2, SPEN, PRKD1, EIF4E3, EBF1, RPS6KA2, PHLDB2, MAT2B, KDM7A, NDUFS1, HECTD2, PDLIM5, TET3, AKAP13, SINHCAF, RPL22, PDXDC1, HDAC9, TMCC3, IL1RAP, FAM120C, TFAP2B, CYB5B, PRRC2B, UBE2J2, METTL8, FGFR3, ARK2C, DAZAP2, CDC50B, FBXL17

Column: jcb0113-2098-SD7.xlsx-Novel_1_targets-Human_ortholog_of_target_gene
Caption: confirmed that these cultures comprise a homogeneous population of cells with endothelial characteristics (Supplementary **Fig. 1**)
Genes (583): ATOSB, ADAMTS1, UHRF1, EEF1AKMT3, DDX19B, CYTH1, NAA30, NAP1L1, POGLUT1, DMP1, MMP11, STARD13, HOXB4, CHST4, FBXL12, DOT1L, CBL, GLS, FGF11, EOGT, BRD3, DCUN1D3, MCFD2, LIMD1, CCNJ, KCTD17, ANKRD52, COL22A1, POLL, LPGAT1, CEP164, ZFHX4, USP21, TTLL4, PDE12, PTGS2, HAS2, CCSAP, YTHDF3, C8orf58, ITGB3, UBE2B, MZF1, SMUG1, GMNN, IGF1R, PMAIP1, STAB2, PEG10, BCAT1, PIK3IP1, GPATCH3, RICTOR, FKBP3, TMC7, MTMR9, GNPTAB, HIPK2, TBKBP1, SUPT6H, MOB4, PPARA, TRAM2, TEX261, ADRB1, APBB3, TNFSF9, OSTF1, TAB2, BCL7A, NKIRAS2, PARM1, EIF2S2, MLLT10, ARHGAP28, USP47, POM121C, COL4A2, ZNF689, IGF2, KATNAL1, HIC2, KIF7, SWSAP1, DLC1, PRKCE, ARPP19, ADCY9, INPP5A, TRIM68, ATXN1, ATP2B4, MSRB3, SLC12A9, CHD7, ITSN1, BAHCC1, PPTC7, C1orf21, BSN, COG5, CDC34, CCR7, COL9A1, ABCE1, NIPAL4, PXDN, HOXA9, RNF38, TNFRSF1B, ZNF473, GCNT4, YOD1, DYRK2, GPR137B, SNX6, PANX2, CDC14B, CREM, GALNT2, PLEKHO1, GXYLT1, MATCAP2, OTUD3, VCPIP1, CACNG4, AP1G1, ZBTB8A, DUSP6, CHST3, THBS1, PHF8, TASOR, STRBP, CCND1, ZNF322, GRIN3A, SLC35D2, HOMER1, FAXC, ELL2, VGLL3, PRKAA2, SH2B3, RTL9, SULF1, STK24, NAB1, YPEL2, CNOT6L, FRS2, UBFD1, ATF7IP, TTL, SYT1, MVB12B, RAB6B, FRAS1, TRIM71, VAV3, MAP4K3, PPARGC1A, TSPAN2, BTBD3, CD200R1, THOC2, TECPR2, KCMF1, WASL, CPEB1, KDM5B, COL4A5, FAM43A, GHR, HS2ST1, COL4A1, LRRFIP1, PCGF3, FOXP1, CALM1, SLC16A9, INTS2, TMEM26, XKR8, IGF1, HECTD2, GOLPH3, WDR26, TMPRSS11F, ACTR2, RNF44, RAB8B, GALNT4, GABRB3, YAF2, MTOR, TRIM2, IKZF2, MYCBP, ADRB2, LYVE1, EDC4, CAPN3, GDF6, ZPLD1, LBR, PKN2, WDR37, PGF, SPOPL, MED28, CACNA1D, CALCR, GOLGA4, NFXL1, KLHDC8B, SLC30A4, ISG20L2, BLOC1S5, PTPRD, NDST2, ANGPTL2, DDX19A, ZNF784, RGS6, KCNC2, LRIG3, BNC2, ABCC5, CXCL8, INSR, NFASC, SNAP23, EPB41, SENP5, SEC24C, RB1, ERCC6, FOXP2, RBM38, ZC3H6, MGA, PPARGC1B, TRANK1, MON2, SYT11, PURB, GNS, TRIM33, ADRB3, CD164, UBE2D3, GRIK2, KCTD15, KCTD21, HMGA2, DCBLD2, OTULIN, PAG1, CD8A, NEDD4, MEX3A, COIL, CPA4, KLHL6, GTF2I, SPEG, RBFOX1, ZNF614, FZD4, STEAP3, ARL6IP6, ERC1, VASH2, CCND2, BACH1, SURF4, RPF1, PXT1, TP53, CNTRL, FNDC3B, LVRN, AP3M1, CSTF2T, SOWAHA, DZIP1, ZBTB39, RORC, KLHL24, CALU, CA7, DPF3, RAG1, E2F6, TSPEAR, ANKFY1, IGF2BP3, DUSP4, SPIRE1, DICER1, FIGN, RBFOX2, CPEB3, ICMT, CDKN1A, PRTG, ALKBH1, DPYSL3, SIPA1L2, DDOST, NEXMIF, FAM133B, EPHA4, IRS2, IARS1, MAPK1IP1L, ZBTB10, CFAP418, PLEKHG7, COL1A2, CLDN23, CLCN5, MFAP3L, NEO1, SESN2, MAPK1, CYTH3, ADAMTS8, CLDN12, STXBP5, HNRNPF, DTX2, NRK, ZC3H3, SENP2, ADAMTS6, OLFM4, NPEPL1, SLC16A10, KPNA1, MAP4K4, IL13, PHACTR2, MYCN, PGM2L1, PPP3CA, ARFGEF2, PLEKHG6, APPBP2, REEP1, FASLG, KIAA0930, B3GNT5, NLK, SLCO5A1, LBH, SLC60A2, MBTD1, FNTB, ERCC4, ARK2C, LUC7L3, COL11A1, PSD3, PTAR1, SLC9A2, UGGT1, CRTAP, ACVR1B, TEAD1, ARID3B, NTRK3, CPEB2, IL6, PRDM1, GPR63, CPEB4, ATL2, CHD9, ZNFX1, TGFBR1, AGO4, POLR2J3, KDM3A, AGO1, GJC1, FAM135A, SUCLG2, MTMR12, ASCL1, GATM, CHSY3, DNAJC1, DOCK1, DUSP9, COL4A6, NID2, ELK1, CAP2, SPTBN4, NUMBL, COL3A1, XYLT1, EDEM3, CALN1, ZFYVE26, TLNRD1, ANAPC16, WAPL, IGF2BP1, GRAMD1C, TFAP2A, SCYL3, RAP2C, DOK4, THSD4, ANKRA2, AKT1S1, CACNA1I, DIABLO, ANO6, IL10, LOXL4, PCDH19, ACVR1C, DMTF1, CCL7, SRGAP3, USP44, SKIDA1, TSC22D2, TRHDE, ABRAXAS2, P4HA2, MKLN1, NUFIP2, SEMA3A, FNDC3A, KLK10, RASGRP1, CALML4, COL19A1, TRAK2, LIN28A, ZSWIM5, HSD11B1, ZNF275, ANKH, RALGPS1, DNAAF9, GAS7, TRPM6, ZNF583, FGD6, FHIP2B, TMEM65, PAPPA, GIPC1, PLXND1, MTMR4, PYGO2, ACVR2B, PSME3, PLCB4, ADAMTS17, LRIG2, COL5A2, DDI2, TAF9B, TRIB2, CACNA1E, FNDC5, LIN28B, OTUD4, VAPA, NHLRC3, FBXL19, HK2, SAMTOR, PRMT2IP, LURAP1, LEPROTL1, VSNL1, IGDCC3, MLLT1, DNMT3A, SEMA4G, L2HGDH, AGO3, ABHD17C, UGDH, MEX3D, ADAMTS14, SREK1, BAHD1, CASKIN1, ATXN7L3, CSNK1E, HIF3A, BCAP29, ASAP1, PEAK1, ATG16L1, TET3, DUSP1, NRTN, GOLT1B, RRM2, RDX, MRTFB, CPED1, SLC1A4, ARL5A, PLCL1, DCAF8, ACVR2A, ATP6V1G1, TMPRSS2, MIDEAS, GAN, SEC14L5, EGLN2, SYT7, FARP1, STARD3NL, IGDCC4, POM121, LINGO1, DNAJB9, CASP3, SMAD2, SLC19A3, GDPD1, DUSP16, RANBP2, PALD1, TRIB1, LSM11, GABPA, FBXO45, UTRN, SBK1, EIF5A2, NYNRIN, IGF2BP2, ATPAF1, ACTA1, C6orf120, POGZ, LOXL3, PLXNA4, SEC14L1, ORC2, MEGF11, MXD1, FIGNL2, DNAJC27, FGF13, ONECUT2, MED6, XPO4, ARID3A, SH3RF3, ABL2, CNOT2, ATG9A, PRR18, ZFP36L1, AKT2, MTPN, SEMA4C, FKRP, PRRX1, PBX3, MEIS2, PTPRO, RALGAPB, SCN11A, MAP3K3, OBSCN, COL15A1, SPRED2

Column: jcb0113-2098-SD7.xlsx-Novel_2_targets-Human_ortholog_of_target_gene
Caption: confirmed that these cultures comprise a homogeneous population of cells with endothelial characteristics (Supplementary **Fig. 1**)
Genes (61): BAK1, BNC2, CADPS2, HNRNPK, RAB5B, RYBP, KIF24, IL33, WNT5A, CCSER2, NSD2, CCDC136, ZFAND5, EGR3, TET2, HAPSTR1, DDX6, SEC62, CELSR2, OGT, SET, LNX2, RMND5A, ATG14, LRP6, COL5A2, BTNL3, KLF12, FBXO45, CRTAP, NXF1, DNAJC8, PREX1, TNKS2, RPS6KA3, TEAD1, SNX9, PPP3R1, PHF20, TOMM20, XYLT1, UBE2D2, SLC39A10, NFIX, LAMC2, SGSM1, ZKSCAN1, HNRNPC, MAP1A, EPB41L1, SLC38A1, ENAH, MYO5C, SPTSSA, SCN3B, BACH2, NR4A2, HPCAL4, PFN2, MEF2C, TULP4

Column: jcb0113-2098-SD7.xlsx-Novel_3_targets-Human_ortholog_of_target_gene
Caption: confirmed that these cultures comprise a homogeneous population of cells with endothelial characteristics (Supplementary **Fig. 1**)
Genes (5): PDE1B, THTPA, NOTCH2, ZC2HC1C, DDX6

Column: jcb0113-2098-SD7.xlsx-Novel_4_Targets-Human_ortholog_of_target_gene
Caption: confirmed that these cultures comprise a homogeneous population of cells with endothelial characteristics (Supplementary **Fig. 1**)
Genes (104): ESM1, MAPK3, IGF1, CELF2, CASZ1, RAPGEF2, ZFX, TRIOBP, PCDH10, CUX1, PCDH7, FOXJ2, FOXN3, DLG3, SPARC, ARID2, BMPER, TAFA5, TENT4B, ATP2B2, WDR48, RPE, PRKCE, LRRC18, CCDC149, BTF3L4, IMPACT, KCNN2, TMEM196, MAGI3, SLC2A4RG, MEF2C, SPTBN1, BDNF, MAP4, SLC1A3, PPP1R3F, ZEB2, PHC3, PLXNA4, FGFRL1, ZNF280C, UBL3, ETS1, MBD5, RSBN1, PURB, EFCAB14, ZFHX4, RAB6B, ZFP3, MEGF10, CA5B, PPP3CA, ZFHX3, UNK, MAPK14, PTEN, SLC23A2, GARRE1, ONECUT2, NR2C2, TIMELESS, WNT5A, NCKAP1, ETV6, LNPK, SP1, EPB41L1, CLTC, KCNC4, FAM81A, TNS1, ZNF217, MSL2, CALB1, FBXO9, ACVR1C, KLC2, ARHGEF11, TFDP1, CAMTA1, ALDH5A1, STC1, RNF220, HIF1A, NFIB, CTDSP1, TMEM184B, SRSF1, SNRPD1, ID4, GAS1, RNF44, AGFG1, ARHGAP24, CPEB4, UVRAG, PLAG1, ALCAM, PHOX2B, ZNF532, ZMYND11, SENP5

Column: jcb0113-2098-SD7.xlsx-chr16_targets-Human_ortholog_of_target_gene
Caption: confirmed that these cultures comprise a homogeneous population of cells with endothelial characteristics (Supplementary **Fig. 1**)
Genes (61): RUNX1T1, TBC1D9B, GRSF1, HIPK2, ATRX, YTHDC1, BPTF, PEX2, ENOSF1, INPP5F, RANBP10, FAM219A, BEND3, FYTTD1, MECOM, ICE2, EFNA5, SYT14, LPAR1, SLC6A17, LARP1, ABCD3, MKNK1, REEP1, TANGO6, ELAVL3, DUSP18, CREB5, TAF7L, VAPA, ALDH18A1, TLR10, LRRTM3, DIP2B, GNG4, PTK7, AAK1, DCP1A, STMN4, FRAT2, IL1RAP, ST3GAL5, ACVR1C, ZNF609, YTHDF3, KCMF1, SMIM3, SRSF7, LPGAT1, DYRK1A, PSME3IP1, WASF2, FOXF1, SMIM21, BACH2, KLF15, FAF2, GON4L, KDELR2, PAIP2B, ERMAP

Column: jcb0113-2098-SD7.xlsx-chr13_targets-Human_ortholog_of_target_gene
Caption: confirmed that these cultures comprise a homogeneous population of cells with endothelial characteristics (Supplementary **Fig. 1**)
Genes (151): SACM1L, FOXO1, PRICKLE2, INO80, ZBTB40, SYN1, LDAF1, STXBP5L, RCC2, TFAP2A, JPH2, NDUFA8, ARF3, SORCS1, GPD1L, PTPRU, SH3TC2, RPS6KA3, SHANK3, SMARCD2, N4BP3, HK2, LIFR, TMEM26, POFUT3, PDAP1, ZDHHC8, MRAP2, STK38L, GOLT1B, FAXC, ERG, JOSD1, TRIB2, SLITRK5, LARP4, CCDC6, ZMAT2, GID4, ANKS6, SGTB, ELL3, TENT5C, RFTN1, GATAD2B, CD28, PLEKHH2, SGK1, PTPRT, CDC50A, ZNF618, PHACTR4, FOXJ2, ARHGAP1, CD36, SEMA4G, MN1, RGS3, SLF2, MTX3, MAP1A, LRRC32, NDRG2, AFF2, ITCH, MOB1B, TLCD4, FZD4, SCNN1A, ANKRD12, PDCD6IP, SCN4B, SRSF2, SRF, MIB1, ZFP91, ACSS2, MAT2A, SUPT7L, GTF2A1L, SH3PXD2A, GGA2, DRD2, PLEKHM2, RALGAPB, KSR2, BCL2L2, OPCML, KLHL24, GTF2B, PTP4A2, BAZ1B, YARS1, PHF8, ERMN, TNKS2, HCFC1, MYO1B, KLHL3, ALDH18A1, LTBP2, SENP5, TOMM34, PICALM, SLC12A6, AGO3, USP14, PGK1, LMO3, GREM1, IRF2BP2, REPS2, SPATS2, SNX4, AKAP1, GPN1, IRF2BP1, NFASC, HDAC2, CACNB1, RAB11FIP4, ZNF423, AIF1L, TEAD1, RBM17, AHCYL2, MLEC, NPTX1, OTUD5, SRSF1, TNFRSF1B, ZNF300, ST13, FMR1, RFC3, ADAT2, GPC4, SSH2, SNAP91, CITED2, YPEL4, MVB12B, RARG, SYT14, PSMD4, PTX3, CALN1, MTR, EPB41L1, NFAM1, AIDA
